Paper: PMC12093760
Source: Rummagene, which extracts columns of genes from supplementary tables. Genes are given as human symbols even where the study used another organism, and not in the table's order.

Column: 12864_2025_Article_11651.nxml-Table_3-Candidate_genes
Genes (7): DHX15 FAM184B KCNIP4 LDB2 LGI2 NCAPG SEL1L3

Column: 12864_2025_11651_MOESM1_ESM.xlsx-Table_S2-Unnamed_9
Genes (34): ANO3 ARHGEF17 CC2D2A CHST11 CLRN2 CNTNAP2 DGKB DHX15 EXT2 FAM184B FHIT IFT140 KCNIP4 KCNN3 KIAA1549L LDB2 LGI2 MDGA2 MSI2 NCAPG PGBD5 PSMA6 PXMP4 RAB6A RB1 SEL1L3 SHISA9 SHROOM2 SLAIN2 SPATA16 TAPT1 TULP4 WASHC3 WDR37

Column: 12864_2025_11651_MOESM1_ESM.xlsx-Table_S3-Unnamed_5
Genes (23): ANO3 ARHGEF17 CC2D2A CLRN2 CNTNAP2 DGKB DHX15 EXT2 FAM184B IFT140 KCNIP4 KCNN3 LDB2 LGI2 MDGA2 NCAPG RB1 SEL1L3 SEPSECS SHISA9 SOD3 STIM2 WDR37
